Paper: PMC13679307
Source: Rummagene, which extracts columns of genes from supplementary tables. Genes are given as human symbols even where the study used another organism, and not in the table's order.

Column: mmc18.xlsx-Table_S1-Supplementary_Table_S1_ADC-target_expression_by_cell_type_in_the_CosMx_discovery_specimen; mmc22.xlsx-Table_S5-Supplementary_Table_S5_TCGA-BRCA_tumor-versus-normal_ADC-target_expression; mmc23.xlsx-Table_S6-Supplementary_Table_S6_Univariable_associations_between_ADC-target_expression_and_overall_survival; mmc24.xlsx-Table_S7-Supplementary_Table_S7_Covariate-adjusted_ADC-target_associations_with_overall_survival
Genes (11): CD276, CEACAM5, EGFR, ERBB2, ERBB3, FOLH1, FOLR1, MET, MUC1, NECTIN4, TACSTD2

Column: mmc18.xlsx-Table_S1-Unnamed_1
Genes (9): CD276, EGFR, ERBB2, ERBB3, FOLH1, MET, MUC1, NECTIN4, TACSTD2
